Gene lists read by software from the paper's tables and supplementary files (Rummagene). Names were converted to human gene symbols, whatever the organism studied; row order is not kept.

Genes (27): ATF4, ATF6, ATP5F1B, BAX, BCL2, BMP15, CASP3, CAT, CCNB1, CDK1, CDK2, DDIT3, HSPA5, MAP1LC3B, MAPK8, NANOG, NRF1, PCNA, POU5F1, PRDX2, SIRT1, SOD1, SOD2, SOX2, TFAM, TFB1M, TFB2M
Column: vetsci-11-00625.nxml-Table_1-Genes

Paper: PMC11680163
